Paper: PMC2832080
Source: Rummagene, which extracts columns of genes from supplementary tables. Genes are given as human symbols even where the study used another organism, and not in the table's order.

Column: nihms-133052.nxml--Unnamed_0
Caption: focus genes had 64 potential binding sites of three transcription factors, BLIMP1, IRF1, LEF1/TCF1 (**Table 1**)  The 12 focus genes with increased expression and H4ac in SLE are significantly enriched for IRF1, BLIMP1, and LEF1/TCF1 binding sitesSymbolAMIGO2CD3DCD7CD96FAM128AIFIT3RIPK1SPRY2TRAF3IP2VCAM1ZAP70ZEB1IRF1
Genes (13): AMIGO2, CD3D, CD7, CD96, IFIT3, IRF1, MZT2A, RIPK1, SPRY2, TRAF3IP2, VCAM1, ZAP70, ZEB1
